Paper: PMC12379461
Source: Rummagene, which extracts columns of genes from supplementary tables. Genes are given as human symbols even where the study used another organism, and not in the table's order.

Column: 12964_2025_Article_2384.nxml-Table_1-Gene
Genes (9): GPBAR1, IRF1, IRF3, IRF7, ISG15, NLRP3, NR1H4, OAS1, VDR
